Paper: PMC6562020
Gene lists read by software from the paper's tables and supplementary files (Rummagene). Names were converted to human gene symbols, whatever the organism studied; row order is not kept.

Column: mmc4.xlsx-Sheet1-Unnamed_2
Caption: Table S4Summary of clone analysis in serial ctDNA from patients received chemotherapy plus transtuzumab
Genes (236): ARAF, TRRAP, WT1, CBLB, ACVR1B, CARD11, CCND2, CTCF, CIC, INHBA, ARID1B, SETD2, NSD1, HGF, TGFBR2, BCR, GNAS, BARD1, PCM1, CD79A, FGF6, DDR1, KDM6A, SMARCA4, RUNX1T1, SPEN, CDK8, LMO1, CHEK2, HDAC4, IDH1, SOX10, FGFR2, TMPRSS2, KAT6A, TYR, CHD4, RAD51, SF3B1, TSC2, GRIN2A, MITF, NTRK3, GRM3, FANCL, AKT2, DDR2, NOTCH4, ERCC2, STAG2, PAK3, KIF1B, PSMB5, TENT5C, FH, SOX2, ELAC2, KMT2C, AURKA, NTRK2, PDGFRB, SPRY4, SMO, CDKN2A, NF2, FANCF, SMAD3, LRP1B, NF1, MET, TNFRSF14, MSR1, EMSY, KIF5B, SRSF2, FGF19, DNMT1, MAP2K2, MAPK3, IKBKE, ABL2, DOT1L, MLH1, KRAS, AXL, FGFR1, FLT3, NOTCH2, RARA, PMS1, TSHR, CDK12, MYCL, KLF4, GATA1, RNF43, NUP93, TBX3, ERCC3, BCL2L2, FLI1, ZNF703, PTCH1, APC, IRS2, MRE11, NTRK1, HIF1A, EPHB2, GNAQ, ZNF217, KDM5C, ATM, KEAP1, OR1L1, AR, CREBBP, FANCD2, ETV5, BAP1, JUN, MYCN, KDR, GATA2, CSF1R, EXT2, PIK3CA, ERBB3, ATR, MYC, EPHB1, EPHB6, SRD5A2, SF1, PRKAR1A, CCNE1, ERBB4, ATRX, PBRM1, CTNNA1, FGFR4, PML, DAXX, BCL2L1, ROS1, MUTYH, MAPK1, IRF4, CTNNB1, CCND3, BLM, SMAD4, RET, NCOR1, ABCB1, MAP3K1, HNF1A, PDGFRA, STAT4, FBXW7, FCGR3A, EPHA3, BTG1, PIK3CG, ABL1, ERBB2, FUBP1, EPHA2, PTPRD, TERT, EZH2, PTCH2, TP53, BCL6, FAT1, EGFR, PIK3C2B, ETV1, GSK3B, PTEN, KMT2A, MTOR, EP300, ALK, PIK3CB, TOP2A, NOTCH1, ARID1A, CHEK1, TRAF7, GNA11, SETBP1, BRCA1, PIK3R2, PAX5, SUZ12, RICTOR, KIT, CBL, PTPN11, AXIN2, ESR1, JAK1, FLT1, KLHL6, FGF14, PRKDC, FANCA, AXIN1, BCOR, VEGFA, FGFR3, MED12, TET2, KDM5A, RB1, TPM3, TSC1, PRPF40B, MSH6, IGF1R, EXT1, FLCN, DNMT3A, EPHA5, FANCG, AMER1, RUNX1, TFG, FCGR2A, TAF1, ASXL1, SLIT2, NOTCH3, MEF2B, MAP2K4

Column: mmc5.xlsx-Sheet1-Unnamed_1
Caption: Table S5Expanding mutations identified in ctDNA at disease progression
Genes (31): FGFR2, FH, CSF1R, GNAQ, LRP1B, ERCC2, MSH6, DAXX, MAP2K2, IGF1R, RUNX1T1, EGFR, ATR, FANCF, ARID1A, EPHA3, CBLB, ATRX, TP53, NSD1, PIK3CB, ERBB2, SETBP1, STAG2, APC, SMAD3, KRAS, MRE11, MET, ZNF703, NTRK1

Column: mmc1.xlsx-Version_1_0-Table_S1_Targeted_region_by_pan-cancel_panel_sequencing
Caption: Table S1Targeted region by pan-cancel panel sequencing
Genes (384): FANCA, BARD1, PMS2, MC1R, DNMT1, BRCA2, IL6ST, MEN1, FOXL2, NTRK1, MTOR, SRD5A2, SDHA, PRKAA1, HSD17B3, TFG, ARID1A, BAK1, SDHAF2, NUP93, JAK3, NOTCH4, CHD4, PIK3CB, HNF1A, RB1, NSD1, DDR2, NCOR1, AR, AKT2, BCL2L2, EGFR, GNAS, RUNX1, MDM2, NTRK2, BRAF, ERCC1, GRIN2A, NRAS, SOX9, LMO1, STAT4, KLF4, VEGFA, TMPRSS2, CARD11, RAB35, WT1, CHEK2, KIF1B, EPHB6, CD274, PIK3R2, MYC, CTCF, MDM4, FCGR2A, POLD1, SMAD3, KEL, STAG2, MEF2B, SPOP, BAP1, CCND2, PIK3C2B, ZRSR2, MLH1, BRIP1, EPHA2, CEBPA, BCL6, CDKN1B, CRLF2, CDKN2A, FH, EXT1, MAP3K1, PALB2, TSC1, ROBO3, HDAC1, CDH1, SOX2, FLT4, SLIT2, CUL3, SETBP1, MYD88, ACVR1B, ABCC11, TSHR, SRC, KDM6A, PHF6, KAT6A, NOTCH1, ARID2, RNASEL, PRSS8, KMT2A, CTNNB1, RNF43, CD79B, MAP2K4, PCM1, KRAS, MITF, DOT1L, EPOR, CDKN1A, STAT3, MCL1, GATA6, ZBTB2, GATA3, AXIN2, AKT3, SMO, SMARCA4, MRE11, IGF1R, PDK1, IDH1, MAP2K2, IDH2, RPS6KB1, EZH2, GAB2, KDM5A, AMER1, JAK2, TYR, PMS1, CASP8, CBL, CSF1R, PLCG2, IRF2, HSP90AA1, GRM3, PIK3R1, CDKN2C, TRAF7, BLM, RAC1, AXIN1, NFKBIA, EPHA7, HIF1A, SDHC, TOP1, CCNE1, RUNX1T1, RPTOR, GATA2, ROS1, APC, MS4A1, FANCD2, JUN, FOXP1, GLI1, POLE, FGFR4, ALK, EP300, SETD2, LZTR1, CCND3, SNCAIP, DDR1, PRKDC, NOTCH2, RANBP2, DAXX, PTEN, PSMB5, CDC73, TBX3, RET, CDK4, ARID1B, TRRAP, PTPN11, IRF4, CBLB, RPS14, MSR1, EPCAM, MED12, MAPK1, SF1, XRCC1, FCGR2B, NPM1, FGFR3, U2AF2, TNFAIP3, MAP2K1, BCL2L1, NOTCH3, CDK6, FBXW7, HSD3B2, STAT1, SPRY4, FGFR2, ADGRA2, BMPR1A, CDKN2B, LYN, ERBB4, CIC, SDHD, MSH6, SPTA1, BRD2, CREBBP, RHEB, FLT3, ABL1, PPP2R1A, SUZ12, VHL, KDM5C, QKI, CTNNA1, TNFRSF14, CDK8, IKZF1, NBN, BRD3, RAD51, ZNF703, BCORL1, NF2, PRPF40B, CHD2, RAF1, PAX5, FUBP1, NF1, IL7R, STK11, C1S, EPHA3, PREX2, MAPK3, INHBA, NKX2-1, HDAC4, PDGFRA, KIF5B, NTRK3, MET, ZNF217, PRDM1, TGFBR1, ERBB3, MSH2, CDH23, EPHA5, DNMT3A, CRKL, MYCL, EXT2, NUTM1, FLT1, TOP2A, TMEM127, H3-3A, BRD4, PRKCI, MYCN, ERBB2, PTCH1, RBM10, JAK1, KMT2C, BCL2, C1QA, ETV6, XPO1, EPHB1, AXL, RARA, SYK, RICTOR, CCND1, CCN6, RAD50, AURKB, IGF2, ELAC2, PTCH2, ARFRP1, PIK3CG, EMSY, GATA1, SDHB, BRCA1, FCGR3A, FGFR1, BTK, PRKN, CYLD, PRKAR1A, PSMB1, DICER1, LRP1B, CBFB, GNA11, SUFU, TENT5C, U2AF1, PAK3, SOCS1, TSC2, GATA4, MPL, H3C2, KDR, IKBKE, ASXL1, HCLS1, SMAD4, HSD3B1, NFE2L2, AKT1, PDGFRB, TAF1, KEAP1, HGF, PIK3CA, CDK13, TGFBR2, ACIN1, ROCK1, KLHL6, ABL2, BCL2L11, IRS2, SMARCB1, BCOR, CDK12, B2M, PTPRD, ATRX, SOX10, ATR, AURKA, MUTYH, GNA13, BCR, HRAS, TP53, EPHB2, TET2, PBRM1, FLCN, ERG, SRSF2, GABRA6, GNAQ, MAX, MAGI2, CHEK1, RAD51C, SF3B1, ARAF, FAT1, KIT, ERCC3, PML, MLH3, SPEN, SMAD2, GSK3B, ESR1, INPP4B, ATM

Column: mmc1.xlsx-Version_2_0-Table_S6_Targeted_region_by_pan-cancel_panel_sequencing
Caption: Table S1Targeted region by pan-cancel panel sequencing
Genes (1009): ERBB2, EDN1, FCGR2B, TLE1, PHACTR3, JAK1, PLEC, DHDDS, MAN2A1, PDGFRB, DYSF, RCC1, BRSK2, ADAMTS16, LCN10, PLCB4, CD1E, STAT4, ATP6V0A2, TPCN1, MAEL, MYL6, OCA2, FLOT2, FAM131B, FAM114A2, SPART, GOLM2, COL6A6, ZNF614, TOP1, TRIM58, BCAS1, COL5A1, VPS13A, TGDS, EFCAB6, FUBP1, SMARCA4, GKN2, NRAS, KIAA1191, MAP3K1, TNNT1, TSC2, HOMER2, NOL4L, RPL36A, MUC5B, PPIL2, EXOC7, POLDIP2, EPHA2, GNA11, GPATCH2, CSPP1, RPUSD4, SIK3, MAST1, DMXL2, DOCK3, SEC24B, ALX4, EMSY, EXOC5, PLOD3, CDK19, CGN, PAGE1, GLYR1, PTPRA, NF2, SRRT, PRKN, RPS6KB1, DDX3X, XPO4, MRPL24, TMEM120B, KMT2C, PPEF1, MPL, MYH8, IKBKE, DDR2, PLCZ1, USP12, HECTD4, DPP10, TRIML1, SAFB2, SH3BGR, KCNAB2, CCND1, OR6F1, TCF20, MYCBP2, GUCY2C, PDILT, FAM3A, NACAD, CADM2, SNTG1, ERBB3, ENTPD6, MTM1, ROCK1, STAT1, TNR, NTRK1, AKT3, DMXL1, NOP2, ROS1, ZFC3H1, TMX3, HLA-DRB5, NUDCD2, NCOR2, SCN9A, CCNE1, CDK12, ANKRD30B, CDK4, PRKDC, ETV6, PHYH, MED12, REC8, AQP12A, SAG, TLL1, NOTCH3, TMEM145, OVCH1, KTN1, KIFC1, KLHL1, CRACDL, DOT1L, RYR2, MORC1, L3MBTL1, NCOR1, PRUNE1, PDE2A, POM121L12, RREB1, ZAP70, ITFG2, CCT3, IDH1, IGF1R, MICU3, SLC25A30, SDK2, COL9A1, ADAM23, FLT3, DNAH10, FOXL2, HDAC1, THEM5, SCN10A, NELL1, PRKAA1, CNTNAP5, HAAO, TUBGCP4, NBPF1, INHBA, ADAMTSL1, STAT3, SMTN, SULT1A4, BLOC1S1, P4HB, PTCH1, GALNT14, ZNF705B, OTOGL, NOTCH4, PDGFRA, KCNQ2, TSR2, PTPN13, APC, FAM177B, MYH4, VEZF1, PIP5K1C, EPB41L2, WAS, TBC1D3, LCTL, UBASH3A, CNOT4, NXF1, PIK3CA, MDGA2, ASTN1, MTOR, MYLK2, NOS1, ADAMTS19, OR2T4, CDKN2B, TBC1D5, CFAP44, ADAMTS5, CARS1, ESR1, CATSPER2, POTEG, DDR1, ANKRD30A, PTPRM, ANKRD27, TNS3, NRXN2, AKR1C1, INPP5J, FGFR3, PRKAG3, MBTPS2, MAPK3, STAT6, SGCZ, ST18, WLS, TRMT112, SF1, ATM, COASY, FMNL3, RARB, ETNK2, CHI3L1, FLT4, SLC2A2, MAGI1, DHX9, CHD6, IL13RA2, FAM13C, MYH9, REG1B, EFCAB5, LUZP4, METTL5, U2AF2, XPO5, EYA4, TPH2, CD274, RAC2, SPTA1, THSD7B, SAMD8, GIGYF1, PI4KB, LRRC7, SF3B6, ITLN2, DGKK, DEPDC4, LSMEM1, EEF1A1, PLK2, MLH3, TTN, ZDHHC11, KIF26B, TMEM80, ANO2, ZSWIM8, PDIA5, MSI1, COL25A1, ABCF2, CLEC16A, NFE2L2, MYB, XRCC1, EIF4H, PREB, RAB1B, SEH1L, TMEM132D, TYRP1, ADGRG5, EPB41L4B, QRICH2, CTNNB1, SGK1, RHEB, AGTPBP1, ITPR1, TP53BP1, SYCP2L, DKC1, ZNF705G, TMTC4, TMEM94, FUNDC1, CCDC159, ATR, UBE4B, CNTN4, TCF4, CDKN1A, F8, OSBPL10, IL11RA, GNAS, KIFAP3, TTF2, BTRC, SYK, FSHR, DZANK1, ZNF541, IL1RAPL1, USP34, RPTOR, TBC1D1, KIR3DL3, SLC25A1, HDAC6, IL7R, KLK1, FDCSP, FMN2, ERCC1, ITPKB, SPAG16, WWP2, FGFR4, TARBP1, AXL, EIF3I, ATP2C1, TMEM131L, USP45, CNGB3, ZNF414, NLRP4, KMT2B, SCN3A, ZFR, THSD7A, CACNA1E, ACTL6B, MS4A1, FIRRM, SYNE2, FRMD4A, EFNA5, CCT6B, EIF1AX, MCOLN2, PIK3CB, BMAL1, PRKCD, SLC38A4, SCN7A, TNN, LETM1, FAN1, ARFRP1, GAD2, LUC7L2, FGFR1, KIF5B, NMI, GFRAL, RUNX1, TAF1B, ZNF143, CARS2, MET, DCLK2, PPA1, SH2D3A, HGF, NUTM1, PCSK5, BRINP3, CDS1, SLCO5A1, BTNL3, IBSP, BRD3, MSH2, MGAM, MSH3, NUP205, UCK2, MAP4K1, MLPH, KRAS, H3C2, PSIP1, JAK2, SMO, SERPINA7, CSMD3, SSH2, TRIM51, VAV1, CD300LF, PTPN11, ARHGAP45, SLC17A6, HACD3, WASL, TMPRSS2, TBX15, TGM2, CD9, FGFR2, VEGFA, STK11IP, LMAN1L, COL5A2, BRWD3, ECHDC1, ATP10B, MID1, LPCAT4, DHCR24, POLR3B, CSN3, BSG, IL27RA, ADAMTS12, UNC13D, AHCTF1, PCLO, ADGRD1, LMBR1L, GRIK2, ALDH2, TESC, ENPP2, PSG5, UNC13A, COPA, ZNF687, NUP210, CYP2A13, PPP1R17, APLP2, ABCB7, TRIP11, ADGRD2, SLC17A8, LRP1B, ACSM5, MAP2K4, TNFAIP6, COL19A1, SPPL2A, HAUS6, GPS2, RAF1, KIAA0319, ABL2, CELA2B, USP39, ERG, AGO2, CAMKK1, NAV3, ACSS3, NTM, NT5C3B, ADGRA3, CHEK1, AR, FNDC4, SYNE1, STK31, ALK, DLST, BRAF, TCP11, ACE, FATE1, ANK2, EPHA3, ASXL2, FLNC, FCGR2A, ANKRD28, AGMAT, HLA-DRB1, KDR, TSKS, SLC4A10, KDM4A, PDE1C, MYC, GINS4, FCGR3A, VHL, MSH6, DNAH5, ACER2, EFCAB7, BRD2, PPFIBP2, KRT2, KDM6A, LRSAM1, EIF4ENIF1, OBI1, PABPC4, ITIH1, CLINT1, TRPC5, PRRX1, PTGS2, PGAP1, MYD88, PTBP3, ZC3H13, ABCA8, PACS2, MED23, KASH5, CECR2, SIM1, BTK, PSMC6, ACSL1, RUBCN, TAF6, ADGRL3, TSLIG1, MAP2, NIPBL, DNTTIP1, PSMB5, CCDC17, ATXN2, AKT2, MYL5, DNAH9, RASEF, TIMM44, AP3B1, GPAT2, VILL, GAB2, MUS81, PCNX2, FLT3LG, EPHA5, OR4A15, FRG1, LRBA, UCHL3, SLC6A5, CRKL, FRMPD4, CHD3, TSPAN12, MAP2K1, HPS3, LRRFIP2, HYDIN, SPPL3, C1orf35, CDK6, TIGAR, FRG2B, SLC13A3, UBE2Q1, RNF43, AP1B1, BBS9, HDAC4, CTCF, USP48, MITF, DNAJC11, MYO3A, ATG9B, ZNF804B, ELP1, NRXN1, SGPL1, EZH2, NLGN3, ARAF, NOTCH1, CASQ2, PSTPIP1, THOC1, ADD2, PDK1, PHF20L1, GIPR, CDH26, TYK2, SPATA13, TERT, HSPD1, RBM6, TSGA10, ATAD2B, STAG2, ZNF563, DMD, TSC1, VSIG4, OBP2A, BCR, CDKN2A, ABL1, WDR44, PRSS1, WDR62, RALBP1, OR5L2, APPL2, PTCH2, SEMA6A, UMOD, MCF2L2, TPTE, ATP10D, ZNF512B, ATP8B2, EXOC4, MAP2K2, HNF4A, POLRMT, MTTP, HSPA12B, BAP1, GABRD, CISD3, EGFR, PTEN, TPMT, CSNK1E, MAPK1, PRKACA, RERE, FAM86B1, MDN1, CARMIL3, CDK11A, KRT9, EPHB1, MYBPC2, MBIP, MRPL1, LCT, TMEM87A, ANKRD13D, TIMD4, SPINT1, UNC5D, ZNF385A, ARHGEF7, UGT8, EXOC6, C1QA, DNAJC9, EXTL3, RYR3, FNIP2, CNKSR2, AURKB, PARP4, TEX35, DRC11, IGSF9, TBC1D21, SPRED1, AKT1, COL4A6, FLT1, RPS6KA1, GRIA3, LTBP1, C19orf38, CDK8, ABCC8, HRAS, INPP4B, ZNF711, FAH, SI, RNF215, TNFSF4, GNPTAB, CEACAM20, MCL1, SLC5A1, OBP2B, PIWIL1, ARHGAP40, RARA, BCL2L11, SLC38A5, SLC30A5, GUCY1A1, VPS33B, CASP8AP2, ITGA8, CSF1R, KIT, TMED8, PLAC8, DCST1, SLC4A4, FSD2, ATXN7L2, ATP12A, RB1, CRYBG3, RICTOR, KEAP1, MEFV, TBX22, FASTK, COL4A5, CDK13, PTPRD, NOS2, BRF1, PPP4R4, TRUB1, CYTH4, C1S, GLB1L3, RAPGEF2, CNTN5, SIM2, TJP3, XPO1, NEK5, KLHL14, PIP4K2C, EPS8L3, DNMT3A, HMCN1, TRIM33, NWD1, EIF3E, MROH2B, IRS2, MTA2, C9orf43, HPS4, SH3PXD2A, HAUS5, ZMYM4, PLXNA1, MTR, BRCA2, SAGE1, ITGA9, TP53, AK5, TGM5, LIPN, DUOX1, CTNNA2, CDH18, CCND3, MICALL1, CFAP251, RELN, PSMB1, AURKA, ULK3, FOLH1, WDTC1, NLRC3, GMDS, MORN1, STX3, COL16A1, DRGX, PCNT, COPG1, TBP, CPSF3, PTCD3, CCND2, CATIP, NOTCH2, PCYT1A, CBFB, RAB3GAP2, RPS5, SLC26A3, AP1G2, ZC3H7B, WDR72, LARGE2, PPDPF, SRC, CTIF, CD5L, ACP3, CEMIP, CBL, FANCC, PKLR, SORCS3, KRTAP5-5, SLC35B4, BCAS2, RPL22, CRTAP, ARHGEF1, CSMD1, THBS2, DDX24, NF1, IMPG1, PDRG1, PTGES3L-AARSD1, BMPR1B, CYRIB, RUNDC3A, SUPT5H, POLE, ABCA10, TMEM247, PKD1L2, ACOT11, LARP1, SHISA4, MYH2, GNAQ, DPP4, COL1A1, SLC8A1, CTSF, SLC45A1, HECW2, FAT1, COL14A1, IFT172, CLCN7, CPSF6, TUBGCP5, DDB1, PAEP, HAP1, SUPT6H, PQBP1, CYP3A4, METTL14, NCF2, NCKAP1, AKR1B10, SELP, MYOM1, GALNT13, XBP1, DOCK11, CDH1, ERBB4, RRP7A, CDK14, FOXJ2, NAT10, PMS2, TBX3, TBL1X, FBN2, KIR2DL3, ARPC4-TTLL3, COL26A1, RET, FLCN, CACNA1D, SSBP3, PIK3R2, OR4C6, LRP2, COL5A3, MAPKAPK3, GATA3, KIF1B, CNTN1, SIDT2, AMOT, ELAVL3, KCNH6, BCL2, APMAP, MLH1, ALG5, CHD4, CYRIA, CACNA1A, ESD, TRIO, MRPS18B, TFDP1, LGALS13, FOXA1, RBMX, CNOT3, WSCD2, CD99, GOLGA4, SLC35B2, PKHD1, PEX6, ALDH1A3, FBXW7, COL6A5, PALB2, MDM2, TUBA3C, HID1, BRCA1, JAK3, STK11, PSG2, KIF13A, MIER2, CPA1, GAB3, EIF2B5, ZNF350, CYP4A11, FAM135B, CDH24, SMARCB1, CBX4, SLC43A1, PMS1, PSMC4, CAPRIN1, OTOA, MAPRE3, ARHGAP35, DIAPH1, PDE4DIP, RHOA, F9, MDM4, SLC38A12, HCN1, CDKN1B, TIMP3, POLR2J, CHEK2, LRRD1, SETD2, SETD1B, SGIP1, SF3B1, RAB6A, SPOUT1, LILRB3, CRTAM, BRD4, TEK, APAF1, NBPF10, LRRC72, ITM2A, CASP8, ELL3, NTRK3, COP1, PCK2, PDCD6, ST6GALNAC1, PREX2, ARFGAP1, PYHIN1, BAX, LRP4, PIK3R1, SEC14L4, SF3B3, CDK18, LRRC2, ADAMTS20, LILRB4, PRKX, CNTNAP3B, IDH2, POLR3GL, FRMPD2, ASH2L, U2AF1, NARF, SYNJ2, TMC2, MYH15, VIT, RFX3, HECW1, ANKRD36B, ADAM33

Column: mmc3.xlsx-SNV_and_InDel-Unnamed_3
Caption: Table S3Mutations detected in tissue and baseline plasma samples
Genes (135): NF1, TP53, KIT, EPHA3, DNMT1, GSK3B, PIK3CA, ERBB3, KEAP1, OR1L1, EXT2, CSF1R, CTNNA1, ATM, ATRX, TRRAP, MLH1, SF1, ABCB1, FGFR2, DDR1, AKT2, CREBBP, DNMT3A, GNA11, KIF5B, GNAS, FBXW7, MCL1, MAPK1, ZNF217, EPHA7, ACIN1, FANCD2, EPHA5, PIK3CG, IGF1R, CD79A, ERBB2, ESR1, SLIT2, PRKAR1A, PDK1, BTG1, MET, BCL2L2, HDAC4, LMO1, DAXX, JAK3, FANCF, EPHA2, ABL1, QKI, AMER1, ETV5, MSH6, NOTCH3, SMAD4, TOP2A, BTK, CDK12, PAX5, TNFRSF14, FANCL, SOX10, NOTCH1, PREX2, PAK3, PTPRD, NSD1, DDR2, STAG2, IDH1, KDM5C, BCOR, CTNNB1, NTRK1, POLD1, PALB2, SETBP1, RUNX1T1, GRIN2A, SMARCA4, FH, PIK3C2B, GRM3, NOTCH2, PRDM1, LRP1B, CBLB, STAT4, HGF, CD79B, ZNF703, ARID1A, BCORL1, SMAD3, ARAF, ALK, SRSF2, MYCL, PTCH2, KLF4, PRPF40B, EML4, KMT2C, JUN, NOTCH4, PTCH1, GNA13, WT1, PRKDC, TET2, PIK3R2, CCND3, APC, AURKA, ERBB4, FLT1, FGF23, AXIN1, ARID1B, ADGRA2, PIK3CB, RICTOR, IRS2, SF3B1, TMPRSS2, FGFR4, ATR, GATA1, PMS2, CUL3, CTCF

Column: mmc3.xlsx-CNV-Gene
Caption: Table S3Mutations detected in tissue and baseline plasma samples
Genes (18): TOP2A, AMER1, RICTOR, GATA3, AR, ARFRP1, EXT1, EGFR, ZNF217, TNFAIP3, ERBB2, MET, CDK12, RARA, NF1, CCNE1, KRAS, IRF4
